Source: Rummagene, which extracts columns of genes from supplementary tables. Genes are given as human symbols even where the study used another organism, and not in the table's order.

Genes (50): ALDH1A1, ALG10, ANAPC13, ANXA3, ARL14EP, ASAH1, ATP6V1D, CCNG1, CDH11, CHP1, CLCN4, DAB2, DAZAP2, DHRS7C, DNAJC10, EPM2A, FAR2, FRZB, FUCA1, GEMIN8, GLO1, GLOD4, H3-3A, IFT25, JUP, LDHA, LIMS1, MME, MSRB2, MTUS1, OLFML2B, PDGFRA, PEBP1, PLBD1, PNPLA2, POGLUT3, PRDX6, PRKACB, PRPSAP1, QPCT, RABEPK, RET, SESN3, SGCE, SUMO2, TBKBP1, TIMP2, TIPRL, TMA7, ZDHHC13
Column: mmc6.xlsx-Supp_Table5_buffalo_down_muscle-Supplemental_Table_5_Read_counts_and_q-values_of_MEI_impacted_genes_with_reduced_expression_in_muscle_in_river_buffalo
Caption: Supplementary material

Genes (49): ALDH1A1, ALG10, ANAPC13, ANXA3, ARL14EP, ASAH1, ATP6V1D, CCNG1, CDH11, CHP1, CLCN4, DAB2, DAZAP2, DHRS7C, DNAJC10, EPM2A, FAR2, FRZB, FUCA1, GEMIN8, GLO1, GLOD4, H3-3A, JUP, LDHA, LIMS1, MME, MSRB2, MTUS1, OLFML2B, PDGFRA, PEBP1, PLBD1, PNPLA2, POGLUT3, PRDX6, PRKACB, PRPSAP1, QPCT, RABEPK, RET, SESN3, SGCE, SUMO2, TBKBP1, TIMP2, TIPRL, TMA7, ZDHHC13
Column: mmc6.xlsx-q-value-Gene_name
Caption: Supplementary material

Genes (59): ABHD5, ASB5, BMS1, CAPRIN1, CASQ2, CCDC102B, CLGN, CREB1, DDX5, DHX15, E2F7, ECEL1, EIF4E, FBXL3, FMO1, FMO2, FTH1, GABRD, GART, GTF3C5, HAL, HSPD1, KCNJ10, KIAA0319, KIDINS220, KLHL32, LMTK2, MCM9, MYPN, NBN, NEXN, NPC1, NUP54, OLR1, PDE6A, PDE6C, PIGF, PINX1, PKD1L3, PREPL, PTGR1, RLIM, RNF149, RNF19B, SSRP1, STRN3, SYBU, TARS3, TDG, TGFA, THEM4, THSD7A, TMOD1, TSTD2, USP13, WDR43, WDR75, YTHDF1, ZFR
Column: mmc7.xlsx-Table6_buffalo_up_muscle_A-Supplemental_Table_6_Read_count_and_q-values_of_MEI_impacted_genes_with_increased_expression_in_muscle_in_river_buffalo; mmc7.xlsx-q-value-Gene_name
Caption: Supplementary material

Genes (33): ALB, ALDH1A1, CCNG1, CENPQ, CHIA, DNAJC10, EIF4B, ENOSF1, EPHX2, FGFR2, GLO1, GLOD4, GOLIM4, H3-3A, IARS2, KLHL13, LGR4, MMGT1, MTX2, NBN, NDFIP1, PHLDB2, PPA2, PPP4R2, PRDX6, PRRG4, PTGR1, PUS7L, SESN3, STAP1, TBC1D30, TDG, YME1L1
Column: mmc4.xlsx-Supp_Table3_buffalo_down_liver-Supplemental_Table_3_Read_counts_and_q-values_of_MEI_impacted_genes_with_reduced_expression_in_liver_in_river_buffalo
Caption: Supplementary material

Genes (34): ALB, ALDH1A1, CCNG1, CENPQ, CHIA, DNAJC10, EIF4B, ENOSF1, EPHX2, FGFR2, GLO1, GLOD4, GOLIM4, H3-3A, IARS2, KLHL13, LGR4, MMGT1, MTX2, NBN, NDFIP1, PHLDB2, PPA2, PPP4R2, PRDX6, PRRG4, PTGR1, PUS7L, SEPTIN7, SESN3, STAP1, TBC1D30, TDG, YME1L1
Column: mmc4.xlsx-q-value-Gene_name
Caption: Supplementary material

Genes (135): ABHD5, ADCYAP1R1, ANAPC4, ARIH2, ARL14EP, ATP6AP2, BBS2, CAPRIN1, CBL, CCDC102B, CCDC40, CCDC61, CDC5L, CDK5RAP1, CHMP7, CHRNA5, CLGN, CREB1, CTTNBP2, DCBLD2, DDX39B, DMTF1, DZIP1, EIF4E, ENPP5, EP400, EWSR1, FAM13A, FEZ2, FGD4, FHDC1, FLOT1, FMO2, FRA10AC1, FRZB, FXR1, GMEB1, GP5, GRAMD1C, GTF3C5, HAL, HMG20A, HNRNPA1, IFT25, IFT52, ITGB8, JUP, KIAA0319, KIDINS220, KLHL32, LDHA, LIMS1, LRRC8A, MARK1, MARVELD2, MCEE, MCM3AP, MCM9, MDFIC, MRO, MRPS18A, MYOZ2, MYPN, NEXN, NOVA1, NSL1, NUDC, OLFML2B, OLR1, P4HA2, PAN3, PASK, PDE6A, PDE6C, PDGFRA, PGGT1B, PIGF, PIGU, PKD1L3, PLSCR4, PPID, PRICKLE1, PRLR, PSMA5, PXN, R3HCC1L, RABL3, RALGAPA1, RARRES1, RBFA, RBM45, RBM46, RECK, RIOK2, RNF121, RPSA, SEMA6C, SF3A3, SGCE, SLC25A40, SLC38A11, SLC39A12, SLC6A20, SMOX, SNW1, SNX18, SPEF2, SPEN, SSRP1, STX19, SUCLA2, SYNC, SZT2, TARS3, TBKBP1, TBL2, TC2N, TEC, TEP1, TEX264, TGFA, TGFB3, THEM4, TIMD4, TIMP2, TMOD1, TSTD2, TTK, TTL, USP47, WDR43, WDR75, ZBTB24, ZNF140, ZNF688
Column: mmc5.xlsx-Supp_Table4_buffalo_up_liver_AN-Supplemental_Table_4_Read_counts_and_q-values_of_MEI_impacted_genes_with_increased_expression_in_liver_in_river_buffalo; mmc5.xlsx-q-values-Gene_name
Caption: Supplementary material

Genes (15): ARL1, DCX, DYNLT3, GLYAT, LRP1, LRRC28, MAP6, PTH2R, SORBS3, TH, THNSL2, THRB, TNFRSF10B, TRIM7, ZNF71
Column: mmc8.xlsx-genes_and_read-count-Supplemental_Table_7_Read_counts_and_q-values_of_genes_impacted_by_CNVs_in_river_buffalo
Caption: Supplementary material

Genes (10): ARL1, DYNLT3, GLYAT, LRP1, LRRC28, SORBS3, THNSL2, THRB, TNFRSF10B, TRIM7
Column: mmc8.xlsx-q-value-Gene_name
Caption: Supplementary material

Paper: PMC5993156
